Paper: PMC5381110
Gene lists read by software from the paper's tables and supplementary files (Rummagene). Names were converted to human gene symbols, whatever the organism studied; row order is not kept.

Column: srep45913-s8.xls-S7-comparison_with_PPD-Unnamed_3; srep45913-s6.xls-Supplementary_Table_S5-Unnamed_3; srep45913-s7.xls-S6-Comparison_with_literatures-Unnamed_3
Caption: Supplementary Dataset 7
Genes (333): RPS6 RANGAP1 ARSL XDH QDPR THBS1 DDX1 APOE NPM1 EEF1B2 PLIN2 SULT2A1 RPS19 NNMT AHNAK FN3K AKR1C3 SSBP1 ILF2 CFL1 LGALS3 UGT2B10 CBR4 TUBB4B RAB1A ERO1A ALDH2 CYP2E1 VBP1 PDAP1 ECHS1 G3BP1 ADH1A VTN ARF5 GMFB GART MAPRE1 TM9SF2 TAGLN2 MTTP PON3 PIPOX MAP4 HAAO CYP4A11 SAT2 RPS14 PPA1 CYP2A6 GNMT GAMT SNRPE IPO7 NAP1L1 RPS2 HSD11B1 PEBP1 ACSM2A NME1 ALDH5A1 ACOX2 EEF1D GCN1 HPD TUBB6 SNRPG ACLY RGN TMT1A NAP1L4 EEF1G UBQLN2 GLYCTK PGM1 GLDC RAB8A OLA1 PSAT1 C4BPA ACSL3 UBE2M UGT2B15 PEX19 UGT2B7 MLYCD SUB1 CMBL UBE2L3 ADSS2 GLYAT SF3A1 ASPDH PFDN6 TPT1 SNRPD3 APOA2 BDH1 PAH TALDO1 ACAT1 GYS2 NME1-NME2 RPL36 SRP9 HSD17B8 AKR1B10 TRIM28 HNRNPU FKBP8 CYP2C8 HNRNPDL COXFA4 ILF3 PRXL2A NUCB2 SARDH PRMT1 ACADSB GRHPR CFH ALDH1L1 IARS1 AGL CBS FLAD1 SCAMP3 TFRC PDZK1 KHSRP LPGAT1 GCLM SLC27A5 FDPS FKBP4 PA2G4 PCK1 PARP1 CRKL HGD G6PD HNRNPA3 GCHFR TOMM22 VARS1 EIF3M PFDN2 CYP4F2 DARS2 ETFDH HSP90AB1 PCNA RPL27A SULT1A1 SEC14L2 GNPNAT1 CD2AP U2AF1 SRSF2 MAT1A GCDH DPYS ACOT2 ADH1C HNRNPF DDX39A LAP3 CLIC1 PKM OTUB1 MAOB AGT RDH16 RTCB RIDA HNRNPAB TTC36 AKR1A1 PBLD CSTB HNRNPH2 BLVRA EIF3F ALDH6A1 CSNK2A1 FBP1 FAHD2A HNRNPA2B1 ACBD3 MT2A HNRNPM SLC27A2 GPT VIL1 FABP5 AKR7A3 CYP4F3 EPRS1 CYP2C9 CKAP4 LETM1 CYP51A1 ADHFE1 LDHD APOC2 FASN CUTA ANP32B GPI LHPP SPRYD4 SUOX HSP90AA1 FABP1 GFPT1 BHMT SERPINF1 HPGD RBP1 SAE1 STBD1 KIF5B DMGDH RPL7A NUDC RBM8A PCK2 IFITM3 AASS EIF2S2 PC UGT1A9 NDRG2 PDHA1 FTCD CCT2 NAXE KHK LGALS4 UGT2B4 ALDH4A1 ZYX RPL4 MPC1 MTHFD1 CPS1 CTH GOT2 FUOM SERPINH1 FMO3 DHTKD1 TRAP1 ARHGAP1 HSD17B2 AMBP CYP1A2 EIF3A DBT PHGDH BTF3 VAPA OTC ME1 ACSL1 UBE2K AKR1C2 ADH6 HAO1 PEA15 CUL4B AMDHD1 ACSL5 KNG1 UBQLN1 LMNA TPD52L2 ECHDC2 HSPA1A MT1E ATOX1 ECHDC3 DDX39B APEX1 FMO5 XRCC5 SCP2 SSR4 AOX1 ERP29 SHMT1 ANXA2 MBL2 ATIC ARF4 ACAA2 CDC37 SDSL RAB1B NUCLEOLIN HSD17B6 MPDU1 RPL10 DHX15 NDRG1 TNS3 SRPRB XPO1 GLUD1 BHMT2 ASS1 TPM1 F13A1 MAPK1 MMAB ACSS3 COL18A1 DHCR7 ADH1B SFPQ IDE ACSL4 EPHX2 SUCLG1 CYP3A4 COPE SDC1 FBXO2 CS HSPB1 GCSH ARG1 ACADS

Column: srep45913-s8.xls-S7-comparison_with_PPD-Unnamed_7
Caption: Supplementary Dataset 7
Genes (286): PCNA PA2G4 APOE PCK2 RPL27A APOA2 SUB1 PAH ADH1C HNRNPF EIF3F ALDH4A1 TALDO1 PLIN2 ACSL1 ACAT1 UGT2B15 VTN KIF5B SRPRB ANXA2 ASS1 NDRG2 RAB1B ECHDC2 CYP4A11 CLIC1 LGALS3 MBL2 AGT SERPINF1 FABP5 EIF3A OTUB1 UGT2B4 ACADSB RPL36 GLUD1 PRXL2A MTHFD1 TMT1A BHMT RPS19 CBS GLDC OLA1 ARF4 MLYCD NUCB2 CYP3A4 GPT RPS2 FBP1 DHX15 OTC SNRPE CYP4F3 ATOX1 MAPRE1 CD2AP TAGLN2 XDH ARF5 BTF3 ACSL5 PEBP1 NAP1L1 FN3K SRP9 NDRG1 IPO7 FDPS TFRC HNRNPH2 ALDH1L1 TUBB4B TPT1 STBD1 ACSL3 SARDH FKBP8 UGT2B7 AMDHD1 AKR1A1 HSP90AA1 RPS6 MAOB FMO5 RGN NAXE CRKL BDH1 ACADS RPL4 SCP2 MPC1 VAPA GPI KHSRP U2AF1 GOT2 ACLY FASN PKM HNRNPM PC EPRS1 RAB8A AGL VIL1 RBP1 KNG1 ARG1 DMGDH MT2A LMNA SEC14L2 SSR4 SAT2 APOC2 ACAA2 ALDH2 TRIM28 DARS2 ANP32B AASS MAT1A RANGAP1 APEX1 PON3 HPD SNRPG HSD17B8 LGALS4 TPM1 SFPQ RDH16 AOX1 DDX39A AHNAK XRCC5 BHMT2 ACSL4 HNRNPA3 ZYX EPHX2 PARP1 GART PFDN2 LPGAT1 TRAP1 CUL4B HPGD SNRPD3 SLC27A2 CFL1 ADH1B CYP2A6 G3BP1 ILF3 UBE2K RTCB DBT TUBB6 DDX39B SUCLG1 CYP2C9 DDX1 NPM1 PDAP1 SAE1 PPA1 RPS14 ME1 HGD HAAO SSBP1 RAB1A CYP2C8 CS EEF1G ACOX2 SULT1A1 SRSF2 HSD11B1 ACBD3 GMFB EIF3M GCSH XPO1 COL18A1 PHGDH RPL7A SULT2A1 FKBP4 HSD17B2 UBQLN1 ETFDH VBP1 SUOX RBM8A RPL10 CCT2 ALDH6A1 IDE ALDH5A1 FABP1 UBQLN2 PEA15 SDC1 CYP1A2 HAO1 TPD52L2 G6PD GFPT1 SCAMP3 DHTKD1 KHK PRMT1 VARS1 CSTB NNMT GNPNAT1 DPYS MAP4 SERPINH1 LAP3 TOMM22 PCK1 MAPK1 MMAB RIDA AMBP GNMT PFDN6 ATIC CTH F13A1 ILF2 EEF1D EIF2S2 DHCR7 FTCD GLYCTK EEF1B2 THBS1 GCDH CFH ERP29 HNRNPAB ADH6 ECHS1 ACOT2 HNRNPU ARHGAP1 CUTA UBE2L3 SF3A1 MT1E LHPP NUCLEOLIN AKR7A3 QDPR GAMT ADH1A AKR1C3 IARS1 PSAT1 CPS1 SHMT1 CDC37 BLVRA NME1 HSP90AB1 C4BPA HSPB1 HSPA1A MTTP PDHA1 CYP51A1 UGT2B10 GRHPR PGM1 ADSS2 PIPOX HNRNPA2B1

Column: srep45913-s8.xls-94_proteins_3_datasets_in_PPD-Unnamed_3; srep45913-s7.xls-S6-99_proteins_3_data_sets-Unnamed_3
Caption: Supplementary Dataset 7
Genes (97): GNMT ILF2 GLDC RDH16 SHMT1 TOMM22 CPS1 ACSL1 ADH1B FBP1 SSBP1 NUCLEOLIN LMNA G6PD KHK MAT1A RIDA ADH1C CYP1A2 ACAA2 HAO1 SUB1 TRIM28 HNRNPDL ADSS2 PGM1 AKR1C3 AGL HSD17B6 PLIN2 EEF1G TAGLN2 LGALS3 ETFDH NAXE GLYAT GRHPR PARP1 RBP1 RGN VIL1 EEF1D PSAT1 APOE BHMT CYP3A4 BHMT2 NAP1L1 AKR1B10 SULT2A1 HPD HSPB1 BDH1 PCNA ADH1A CKAP4 SCP2 MTHFD1 CFL1 ASS1 HGD ARG1 FASN NPM1 PPA1 APEX1 ACADSB CLIC1 HSP90AA1 ILF3 PEBP1 GART CYP4F3 ECHS1 DHX15 ANXA2 SULT1A1 GOT2 ALDH2 DMGDH GLUD1 ACADS CTH ALDH6A1 ALDH1L1 TFRC SLC27A2 HNRNPM MTTP HSP90AB1 UGT2B7 SFPQ OTC XRCC5 ACAT1 QDPR AKR7A3

Column: srep45913-s8.xls-94_proteins_3_datasets_in_PPD-Unnamed_13
Caption: Supplementary Dataset 7
Genes (92): ALDH6A1 ADH1A APEX1 CYP3A4 QDPR UGT2B7 BHMT ADH1B SULT2A1 XRCC5 ACADS RIDA NUCLEOLIN RBP1 GNMT LMNA PCNA FBP1 SSBP1 PARP1 ACSL1 ACADSB SFPQ AKR1C3 OTC ACAA2 CPS1 ALDH1L1 NPM1 DMGDH CYP4F3 SUB1 EEF1D ARG1 HAO1 ECHS1 FASN SLC27A2 HNRNPM ETFDH HPD GLDC GRHPR LGALS3 ILF2 TAGLN2 HSP90AB1 CTH CYP1A2 NAXE BDH1 MTTP ILF3 PSAT1 RDH16 CFL1 SULT1A1 ACAT1 ALDH2 GART ANXA2 GLUD1 BHMT2 SCP2 CLIC1 APOE ADH1C MTHFD1 MAT1A KHK TFRC AKR7A3 VIL1 ASS1 G6PD PLIN2 GOT2 SHMT1 HSP90AA1 TOMM22 ADSS2 EEF1G PGM1 HGD PPA1 NAP1L1 PEBP1 DHX15 RGN TRIM28 HSPB1 AGL

Column: srep45913-s8.xls-S7-38_up-regulated_in_PPD-Unnamed_3
Caption: Supplementary Dataset 7
Genes (41): SUB1 ILF2 ILF3 TFRC AKR1B10 APOE CFL1 HNRNPDL TOMM22 HNRNPM NUCLEOLIN LMNA TAGLN2 VIL1 PLIN2 EEF1G LGALS3 ADSS2 HSP90AA1 G6PD SFPQ PCNA CLIC1 HSP90AB1 NAXE APEX1 DHX15 NAP1L1 NPM1 PARP1 EEF1D TRIM28 SSBP1 HSPB1 PPA1 FASN GART CKAP4 XRCC5 AKR1C3 ANXA2

Column: srep45913-s8.xls-S7-38_up-regulated_in_PPD-Unnamed_13
Caption: Supplementary Dataset 7
Genes (38): SFPQ ADSS2 CFL1 G6PD TFRC NAP1L1 HSP90AA1 PARP1 HNRNPM EEF1G ILF3 VIL1 ILF2 DHX15 SSBP1 EEF1D XRCC5 NUCLEOLIN CLIC1 TAGLN2 APOE LMNA LGALS3 NPM1 TRIM28 APEX1 NAXE GART AKR1C3 TOMM22 PCNA HSP90AB1 PLIN2 SUB1 PPA1 FASN HSPB1 ANXA2

Column: srep45913-s7.xls-S6-WB_and_IHC_in_publications-Unnamed_3
Caption: Supplementary Dataset 6
Genes (9): CPS1 PPA1 FABP1 OTC CLIC1 PEBP1 BHMT APEX1 NME1
